Source: Rummagene, which extracts columns of genes from supplementary tables. Genes are given as human symbols even where the study used another organism, and not in the table's order.

Genes (10): AKT1, BCL2, CDKN1A, ESR1, FOS, MAPK1, MAPK3, MYC, STAT3, TP53
Column: v1.xml-Table_2-Target; v1.xml-Table_3-Receptor

Paper: PMC13526162
